Source: Rummagene, which extracts columns of genes from supplementary tables. Genes are given as human symbols even where the study used another organism, and not in the table's order.

Genes (13): COMT, DBH, DDC, DRD1, DRD2, DRD3, DRD4, DRD5, PPP1R1B, SLC18A1, SLC18A2, SLC6A3, TH
Column: nihms-2088381.nxml-Table_1-Dopamine_gene

Paper: PMC12311831
